Source: Rummagene, which extracts columns of genes from supplementary tables. Genes are given as human symbols even where the study used another organism, and not in the table's order.

Genes (89): CCDC88A, DCDC2, DNAH1, S100A9, ELMO2, TEK, ARHGAP5, THY1, ITGAM, ATP1A4, IL6ST, MYLK, ASZ1, PIK3CD, DNAH7, EGF, LAMA4, NDEL1, CTNNB1, GAPDHS, PRKCA, PTPRK, SELE, GAB1, TIAM2, MACC1, PDPN, PLA2G1B, MMP2, MYH10, NDE1, TAOK2, NOS3, SLC22A16, DNAH11, VASH1, IGF1R, SIX4, AGTR2, ASTN1, PRKCB, EZR, ERBB4, CLASP2, ARHGAP4, MAP3K1, TACC2, MTSS1, ACTN2, RHOH, PAX3, TBX5, NEUROG2, BMP10, ABHD2, ITK, CTNNA1, NRP2, UNC5C, ELMOD2, CTTNBP2, CYBB, PPP1R12B, B4GALT1, EDN1, S1PR1, ASCL1, ROCK1, IGF1, BDKRB1, SCNN1G, SCARB1, PSEN1, CD34, LYST, H1-6, DNAH3, NR1H4, COL18A1, RAP1A, DAB1, ABI2, SYK, SRC, TNP1, GAB2, SIPA1, FYN, ARID5B
Column: oncotarget-07-79654.nxml--Gene_Symbol
Caption: in KHOS/NP cells. Overlapping smaller circles reflect the 3,275 shared genes (2,662 upregulated and 6**1**)  Sirt1 array genesSELEATP1A4ARID5BITKDiap1TBX5AGTR2CYBBSYKMMP2ERBB4ASTN1MACC1NDEL1MYH10SRCPDPNHIST1H1TBMP10ASZ1SIPA1DNAH11NEUROG2NR1H4CCDC88ACTTNBP2THY1ELMOD2RHOHABI2ASCL1GAPDHSFYNPTPRKSIX4EGFMYLKPIK3CDGAB1BDKRB1SCARB1ARHGAP4NK2 homeobox 1LYSTPAX3CLASP2DCDC2PPP1R12BLAMA4ELMO2PRKCATEKTAOK2DNAH1S1PR1TACC2TNP1DNAH3NRP2S100A9GAB2IGF1RIGF1CTNNA1CD34ARHGAP5CTNNB1ABHD2NOS3COL18A1RAP1APLA2G1BTIAM2ezrinDNAH7PSEN1ACTN2EDN1UNC5CROCK1IL6STNDE1LOC100128821 /// ZEB2SLC22A16MTSS1ITGAMSCNN1GB4GALT1PRKCBMAP3K1VASH1DAB1

Paper: PMC5346743
